Paper: PMC12569516
Gene lists read by software from the paper's tables and supplementary files (Rummagene). Names were converted to human gene symbols, whatever the organism studied; row order is not kept.

Column: skaf338_supplementary_data.docx-0-Target_Gene
Genes (9): CLDN1 GAPDH GPX1 IL10 IL6 OCLN SLC2A1 SLC2A5 SOD2
